Source: Rummagene, which extracts columns of genes from supplementary tables. Genes are given as human symbols even where the study used another organism, and not in the table's order.

Genes (7): CTCF, NCAPH, NCAPH2, RAD21, SMC4, STAG1, STAG2
Column: jcb_202405169.nxml-Table_1-POI; jcb_202405169.nxml-Table_2-POI

Paper: PMC11716112
